Gene lists read by software from the paper's tables and supplementary files (Rummagene). Names were converted to human gene symbols, whatever the organism studied; row order is not kept.

Genes (35): ARCN1, ANAPC1, ATP6V1A, ACTR2, ANAPC10, ABCE1, ATP6V0B, ANAPC11, AURKB, ALG11, ACTL6A, AKIRIN2, ATP6V1E1, ATP5MF, ANAPC5, ARL2, AHCTF1, ABCF1, ATP6V1F, ATP6V0C, ATP2A2, BRF2, BANF1, AQR, BRF1, ATP6V1G1, ANAPC2, AURKA, ATP6V1B2, BANP, AARS1, ARIH1, ANKLE2, ANAPC4, BIRC5
Column: jcav16p2362s1.pdf-0-gene

Genes (41): CDK1, CACTIN, CENPN, BUD23, BYSL, CDCA8, FSAF1, CDC45, CHAF1A, CARS1, CCT6A, CCT7, CDC27, BUD31, CDC73, BUB3, CCT4, CDC23, CENPK, CDC6, CCNA2, CDC20, CHAF1B, CCT5, CFAP298, CDC7, CDC16, CCT2, CDK7, CCT3, CCNK, CDC37, CDT1, CCT8, CDK9, CENPW, CHERP, CDC123, CENATAC, CHEK1, CDC5L
Column: jcav16p2362s1.pdf-1-BUB1B

Genes (41): COPB2, DDX18, COPB1, CLP1, CRNKL1, CTDP1, DDX54, COPS6, DARS1, CKAP5, CTCF, DBR1, DDX10, CIAO3, COPZ1, CLTC, CHMP6, CNOT3, DHDDS, CLNS1A, CRCP, COPS5, CPSF1, DDB1, CPSF2, DDX49, DDX46, DAD1, CWC22, DDX55, CIAO2B, DDX47, COPE, COPA, DDX41, DDX42, DDX56, CPSF4, CNIH4, CPSF3, CSE1L
Column: jcav16p2362s1.pdf-2-CHMP2A

Genes (41): ECD, DYNC1H1, ESF1, EEF1G, EIF1AX, ERH, EIF3F, EEF1A1, EIF2B3, DTYMK, EIF3G, EPRS1, EIF2B1, DYNC1I2, EIF2S2, EIF3A, ELOC, EIF3I, DONSON, EIF2S1, EIF4E, EIF2B4, EIF5, EIF2B2, EIF6, EIF4A3, DHX37, DTL, DYNLRB1, EIF2B5, EEF2KMT, DHX8, EIF3D, EIF2S3, EFTUD2, DUT, EIF1AD, DNAJC17, DHX16, EEF2, EIF3B
Column: jcav16p2362s1.pdf-3-DHX15

Genes (41): H2BC15, GNL3, GARS1, GSPT1, EXOSC6, GTF2H1, GNL2, EXOSC7, EXOSC4, GTF2F2, FARSA, FCF1, GPS1, GTF2E2, GTF2A2, GPN3, GTF2E1, GGTLC2, HARS1, H2BC4, FBL, FARSB, FAU, H2BC5, H2BC11, H3C13, GTF2B, ETF1, GTPBP4, HAUS1, GINS1, GINS4, H2BC6, GPN2, GPN1, GRPEL1, H2AC15, GINS2, GUK1, GEMIN5, H2AC16
Column: jcav16p2362s1.pdf-4-ESPL1

Genes (41): KRR1, HSPE1, LSM4, KAT8, IMP3, INTS9, KIN, LRR1, LSM3, LSM2, INTS3, HNRNPK, LSM7, IGBP1, HSPD1, HMGCS1, LSM5, HNRNPL, KIF23, LCE5A, INTS4, LARS1, HCFC1, IARS1, HSPA9, HAUS8, HSPA5, HNRNPC, KRT8, HAUS6, KARS1, HINFP, ISY1, KIF11, INTS11, ISCU, IK, LSM6, KPNB1, INCENP, HEATR1
Column: jcav16p2362s1.pdf-5-HAUS5

Genes (41): NEDD1, MED31, MED8, NCAPG, MASTL, MAD2L1, NDC80, MFAP1, MCM7, NCBP2, MED4, LUC7L3, MAT2A, NAPA, NACA, MED20, MEPCE, MED14, MTREX, LTO1, NAA50, MMS22L, MED6, MPHOSPH10, MED28, MCM4, NCBP1, MED22, MDN1, MCM5, NARS1, MCM6, NEDD8, MED30, MYC, MARS1, MTBP, MCM2, MZT1, MED11, MAK16
Column: jcav16p2362s1.pdf-6-LSM8

Genes (41): PDRG1, NSF, NUP160, NUP93, PAM16, NOP56, NRF1, NUP85, ORC6, PCBP1, NUTF2, NXF1, NMD3, ORC1, NLE1, NOL10, NUDT21, NUBP1, NOL6, NUP133, NOP2, NVL, PCBP2, NSA2, PFDN6, NIFK, NOP16, PDCD11, NUS1, PCNA, PABPN1, PHAX, PES1, NUP214, PHB1, NUF2, NPLOC4, PAFAH1B1, NOP58, NIP7, PFDN2
Column: jcav16p2362s1.pdf-7-NFS1

Genes (41): POLR3K, POLR2C, POLD1, PRPF31, POLR2E, PRC1, POLR2H, PPIL2, POLR1C, POLR1A, POLR2D, POLD2, PHF5A, POLE, PPP1R11, POLE2, POLR3H, POLR2L, POLR1F, PRPF19, POLR2G, PRIM1, PRPF38A, PRPF38B, POLD3, PPAN, POLR2I, POLR2B, POLR1B, PRELID3B, PMPCB, POLR2F, POLR3F, POLR3B, PPWD1, PRELID1, POP5, PLK1, POLR3A, POLA2, POLR3C
Column: jcav16p2362s1.pdf-8-PHB2

Genes (41): PSMA3, PSMB5, PSMB4, PSMC2, RABGGTB, PSMB7, PSMA7, PRPF6, PSMD4, RAD51, PSMC6, PWP2, PSMC1, PRPF8, PSMD14, PSMC4, PSMD7, PSMD8, PSMD1, PUF60, PSMC3, PSMA6, PSMA5, RACGAP1, PSMB3, PSMA4, PSMD12, PSMA1, PSMA2, PSMC5, QARS1, PSMD6, RACK1, PSMG3, RAD21, PSMD11, PSMB1, PSMB2, PSMD2, RABGGTA, PSMD3
Column: jcav16p2362s1.pdf-9-PRPF4

Genes (41): RPL13, RPAP2, RBBP4, RBM8A, RPL18, RPAIN, RPAP1, RPL14, RBM39, RPL21, RPA1, RPL11, RIOK2, RNGTT, RBM22, RCC1, RPL19, RPA2, RPL24, RPL27, RBM17, RPL13A, RPL26, RANGAP1, RBMX, RBM25, RPL10A, RPL15, RPA3, RPL18A, RPL23A, RFC3, RPL12, RNPS1, RBX1, RNPC3, RBM14, RFC5, RPL23, RFC2, RPL27A
Column: jcav16p2362s1.pdf-10-RAN

Genes (41): RPL35A, RPL35, RPS21, RPS4X, RPL7, RPS13, RPL6, RPS12, RPL30, RPS15A, RPL37A, RPS23, RPS6, RPLP0, RPS15, RPS7, RPS25, RPL37, RPS16, RPL8, RPL31, RPL4, RPS5, RPLP1, RPS20, RPL5, RPLP2, RPS24, RPS29, RPS18, RPP30, RPS11, RPS3, RPL38, RPL36, RPS27A, RPL32, RPS8, RPS19, RPS10, RPS2
Column: jcav16p2362s1.pdf-11-RPL3

Genes (41): SAP18, RRN3, SMR3B, SACM1L, SCFD1, SF3B5, SF3A2, SFPQ, SF1, SLU7, SMG1, SF3B3, SDE2, SF3A3, RUVBL1, SMC2, RRM1, SF3B6, SF3B1, SEC61G, RSL1D1, SF3B4, SBDS, RRP12, SF3A1, SEC61A1, SART3, SMC1A, SF3B2, SDAD1, RPSA, SEC13, SKP1, SAP30BP, RRM2, SMC4, RUVBL2, SARS1, SMU1, SBNO1, SLC39A7
Column: jcav16p2362s1.pdf-12-RPS9

Genes (41): SRP9, SPC24, SNW1, SNRNP70, STX5, SUPT6H, SPCS2, SPC25, TANGO6, SPDL1, SNRNP25, SNRPB, SNRPF, SNRPC, SRSF3, SNRNP200, SRSF2, TAF6, TARS1, SUPT5H, SNRNP35, SNAPC5, SRP54, SSRP1, SNU13, SYMPK, SPOUT1, SNAPC4, SNRPD1, SRP72, SS18L2, SRSF1, SNRNP27, SSU72, SNRPD2, SUPT16H, SRSF7, SNAPC2, SRBD1, SNRPA1, SRP19
Column: jcav16p2362s1.pdf-13-SNAPC1

Genes (41): TUBGCP2, TRAPPC4, TIMELESS, URI1, UBL5, TSR2, TNPO3, TRAPPC8, UPF1, USP5, TUBGCP3, THOC2, USP36, TXNL4A, THOC7, UPF2, THOC5, TOMM40, TRMT112, UBE2I, UFD1, USP39, TRRAP, UBTF, U2AF2, TTC27, UBA2, TICRR, UBA1, TRAPPC3, TIPIN, THOC3, UBA52, TUT1, U2SURP, TOP2A, TOPBP1, TONSL, TIGD1, TSR1, USPL1
Column: jcav16p2362s1.pdf-14-TCP1

Genes (34): WDR43, UTP4, VPS28, ZMAT2, XRCC5, WDR75, VARS1, XPO1, ZMAT5, ZNF830, WDR70, WARS1, WEE1, WDR82, XRCC6, VCP, ZNHIT2, VPS25, VIRMA, UTP20, ZPR1, WDR3, WDR12, XAB2, YARS1, WDR5, ZBTB35, WDR33, YKT6, ZNF207, YRDC, WDR77, YJU2, WDR74
Column: jcav16p2362s1.pdf-15-UTP15

Paper: PMC12036094
